Gene lists read by software from the paper's tables and supplementary files (Rummagene). Names were converted to human gene symbols, whatever the organism studied; row order is not kept.

Genes (479): A4GALT, ABCB9, ABCG2, ABHD5, ACO2, ACVR2A, ADARB1, ADCY2, ADD1, ADGRB3, ADGRL3, ADH1B, ADH1C, ADO, ADORA2A, AGA, AGTPBP1, AHR, AJAP1, ALG10B, ALKAL2, ANKRD10, ANKRD36, APOC1, APOE, AQP10, ARB2A, ARHGAP15, ARHGAP26, ARID2, ARID5B, ARPP21, AS3MT, ASCL4, ATAD2B, BARHL2, BAZ1B, BBS1, BBX, BCL11A, BCL11B, BEND4, BLTP1, BMAL1, BSN, BTG3, BTN2A1, BTNL2, BUB3, C19orf38, C2, CAB39L, CACNA1H, CADM2, CADPS, CAMK1D, CAMKMT, CAMTA1, CARMIL1, CAST, CBX1, CBX5, CCDC163, CCDC171, CCDC18, CCDC85A, CD59, CDH11, CDH13, CDH20, CDYL, CELF1, CELF4, CENPC, CENPW, CEP57, CHCHD3, CHD2, CHORDC1, CHRNA3, CHST10, CITED2, CLYBL, CNTN5, COMMD10, COX7C, CPEB2, CRHR1, CRTC1, CRYBA4, CSMD1, CSRNP3, CTBP2, CTF1, CTSS, CUL3, CYP1A1, CYP2E1, DARS1, DAXX, DCAF12, DCDC1, DENND2B, DENND4B, DESI1, DGKG, DGKZ, DIAPH3, DISC1, DLG2, DMRTA1, DNAJC1, DNAJC24, DNMT3A, DOCK1, DPF2, DPP6, DPY19L1, DPYD, DUSP26, DYNC1I2, EBF1, EFNA5, ELAVL2, EMCN, EML1, EPHA3, EPHA5, ERBB4, ERI3, ERMP1, FADS1, FAM120A, FAM184B, FANCL, FBXL16, FBXL2, FBXO3, FERMT3, FES, FEZF1, FGF21, FHIT, FIGN, FLII, FOXO3, FOXP1, FOXP2, FSHR, FST, FTCDNL1, FTO, FUS, GALC, GALNT10, GAP43, GATA5, GATAD2B, GBE1, GCKR, GDF15, GFRA1, GH1, GNPDA2, GPC5, GPRIN3, GRID1, GRID2, GRM7, GSDMA, GSK3B, HACE1, HFE, HIVEP1, HLA-A, HLA-DOB, HMGB1, HNF4G, HOXB3, HOXD1, HSD17B12, HTR3E, HTT, HYDIN, ID4, IER3, IER5L, IGFBP7, IGSF9B, IKZF3, IRF2BPL, IRF4, ISL1, ITGA6, IZUMO1, JMJD1C, KANSL1, KBTBD2, KCNH3, KCNH7, KCNJ11, KCNJ3, KCNK3, KCTD1, KCTD16, KDM3B, KHDRBS2, KIAA1328, KIF24, KIRREL3, KIT, KLB, KLF7, KLHDC8A, KLHL29, KRTAP5-5, L3MBTL4, LACTB2, LAYN, LCORL, LEPR, LINGO2, LMTK2, LRRC4C, LRRN2, LRRTM4, LTA, LY6H, MAD1L1, MAGI2, MAML3, MAMSTR, MAP2K5, MAP3K5, MAP3K7, MAT2B, MAU2, MC4R, MCM6, MDGA1, MED13, MEF2C, METTL15, METTL4, MGAM, MKRN1, MLLT10, MLX, MLXIPL, MMS22L, MPI, MSRA, MTF2, MUC22, MVK, MYO1C, NAALADL2, NAB2, NAV1, NCAM2, NDFIP2, NEGR1, NF1, NKAIN2, NMUR2, NOVA1, NOX3, NPAS3, NPC1, NPVF, NR2F1, NR2F2, NRXN3, NSF, NTM, NUBPL, NUDT12, NUF2, NUP160, NUP210L, NUPR1, NWD2, OASL, OLFM4, OLIG2, OR10A3, OR10G3, OR5A2, OR6B1, OTOL1, OVOL1, PABPC4L, PATZ1, PAX2, PBX3, PCDH1, PCDH17, PCDH9, PCMTD2, PDE4D, PEBP4, PENK, PEX7, PGPEP1, PHF2, PHF21A, PHYHIP, PIK3C3, PIPOX, PKD1L3, PKHD1, PKHD1L1, PLA2G4A, PLCL1, PLEKHH3, POLR2L, POR, POU2F2, POU2F3, POU3F2, POU6F2, PPP1R3B, PRH1, PRKD1, PRR20A, PSMD7, PTBP2, PTPRD, PTPRF, QDPR, QPCTL, R3HDM1, RABGAP1L, RANBP17, RARB, RBFOX1, RBM5, REEP3, RGPD3, RGS7, RHOBTB1, RIC8B, RIMS1, RIOK3, RMC1, RMI1, RND3, RNF144B, RORA, RPAP1, RSPO2, RWDD3, SALL1, SAMHD1, SATB1, SBK1, SCAF4, SCN2A, SCN8A, SDCCAG8, SEC16B, SEMA6A, SEMA6D, SERPINI2, SH3RF1, SHISA9, SIPA1L1, SIX3, SKOR2, SLC14A2, SLC16A7, SLC25A13, SLC25A17, SLC37A2, SLC38A3, SLC39A8, SLC45A2, SLC6A13, SLC7A8, SLITRK5, SMARCA2, SMC2, SMIM15, SMIM8, SND1, SNX16, SNX17, SORCS3, SORD, SORL1, SOX6, SPPL2C, SPTLC3, SRP68, ST3GAL3, ST7L, ST8SIA1, ST8SIA3, STAP2, STON1-GTF2A1L, STOX2, SUGP1, SULT1A1, SUPT4H1, SYT17, SYT4, TAFA1, TAFA5, TAS2R9, TASOR, TBC1D5, TBL1XR1, TBX20, TCF4, TEF, TENM2, TENM4, TET2, TFAP2B, TFEC, THSD7B, TLCD3B, TLE4, TMBIM6, TMEM161B, TMEM17, TMEM18, TMEM182, TMEM252, TMEM26, TMTC4, TNRC6A, TOB2, TOM1L2, TOX3, TRAIP, TRANK1, TRPM5, TRPM7, TSBP1, TSHZ2, TSLIG3A, TTC3, TTLL11, UBE2E2, UBE2E3, UNC13C, UPB1, USP32, USP35, VRK1, VRK2, WDPCP, WHAMM, WSCD2, XKR6, XXYLT1, YTHDF3, ZBTB38, ZBTB46, ZC3H7B, ZCCHC2, ZEB2, ZFHX3, ZFP64, ZFP90, ZIC1, ZIC2, ZIC4, ZMIZ1, ZMIZ2, ZMYND11, ZMYND8, ZNF208, ZNF385D, ZNF516, ZNF536, ZNF568, ZRANB2
Column: pone.0292113.s001.xlsx-S2_Table-Unnamed_3
Caption: answers were unrealistic. Details of the 18 dietary questionnaires are given in S1 Table (**S1 Appendix**)  S1-S6 Tables are included in file.(XLSX)  Click here for additional data file

Paper: PMC10686502
